Paper: PMC9299516
Gene lists read by software from the paper's tables and supplementary files (Rummagene). Names were converted to human gene symbols, whatever the organism studied; row order is not kept.

Column: szac031_suppl_supplementary_material_2.xlsx-top500_variable_genes-Probe_ID
Caption: (Darmstadt, Germany). All antibodies and PCR primers used are compiled in dedicated tables in **Supplementary Material**  Click here for additional data file
Genes (493): ABLIM2, ACAP3, ACAT2, ACHE, ACIN1, ACOT1, ACTG1, ACTR3, ADAM11, ADAP1, ADCYAP1, ADGRA2, ADH5, AFDN, AGRN, AKAP12, ALDOA, ALG10, ALYREF, ANAPC2, ANGPTL2, ANKMY2, ANP32A, ANP32E, ANXA2, AP3S2, APC2, APLP1, ARF3, ARHGAP21, ARHGEF7, ARID5B, ARL3, ARMC1, ASXL1, ATG16L2, ATMIN, ATN1, ATP5F1B, ATP5IF1, ATP5MC2, ATP5MG, ATP5PD, ATP6V1B2, AUP1, AXL, B3GALNT1, B4GALNT1, BAG6, BASP1, BAX, BAZ2A, BCAR1, BCL2, BEX3, BMP1, BRMS1, BRMS1L, BSG, BTG2, C20orf96, C3orf52, C6orf47, CACNB1, CADM1, CALD1, CALM2, CALM3, CALR, CAPZB, CARM1, CBX2, CCDC88B, CCKBR, CCNI, CCT7, CD63, CDC27, CDC42, CDH15, CDH2, CDK4, CDK5, CDK5R1, CDO1, CDS2, CECR2, CEND1, CERS1, CETN3, CHD7, CHRNA3, CHRNB4, CLDND1, CLMP, CMAS, CNNM2, CNOT12, CNPY2, COL2A1, CORO1C, COTL1, COX7A2, CPEB4, CRABP1, CRABP2, CRACD, CSDE1, CSE1L, CSRNP3, CTNNB1, CTNND2, CTXN1, CUL3, CUTA, DBN1, DCTN6, DCX, DDA1, DDX5, DHRS2, DIRAS2, DKK3, DMTN, DNAJB4, DNAJC10, DNTTIP1, DNTTIP2, DOK4, DPYSL2, DPYSL3, DRC4, DRD2, DUSP4, DUSP6, EIF1, EIF2S3B, EIF3A, EIF3E, EIF3G, EIF4H, EIF5A, ELAVL3, ENPP2, ENTREP1, ENY2, EPB41, ERGIC3, ETV4, ETV5, EZH2, F2RL2, FASN, FEZ1, FGD4, FIGNL2, FKBP4, FLNA, FLNC, FMN1, FNDC5, FOXD4L3, FOXP2, FSCN1, FUS, FXYD7, FYN, GAPDH, GATD1, GDI2, GGT6, GNG2, GNG4, GOLIM4, GPC2, GPM6B, GPRIN2, GREB1L, GSDMB, GSTA4, GSTP1, GTPBP4, H1-4, H1-5, H2AZ1, H3C2, H4C1, H4C15, H4C6, H4C8, H4C9, HAPLN1, HARS1, HDAC5, HDGF, HECA, HIP1, HMGCS1, HNRNPA1, HNRNPAB, HNRNPCL2, HNRNPD, HNRNPH1, HNRNPH2, HNRNPH3, HNRNPM, HP1BP3, HRAS, HS3ST5, HSP90B1, HSPA8, HSPB1, HTATSF1, HTR2A, HYOU1, HYPK, IGDCC3, IGFBP2, IGFBP5, IGIP, ILF2, INA, INSC, IRX2, ITGA7, ITPRIPL1, JPH4, JSRP1, KAZN, KCNRG, KCTD11, KRTAP5-8, L1CAM, LAMA5, LAPTM4B, LHFPL6, LIN28A, LIN28B, LMNB1, LMTK3, LONRF2, LRATD1, LSM4, LY6E, LY6H, LYPLA2, MAB21L2, MACROH2A1, MAGI1, MAPK8, MAPK8IP2, MAPT, MAT2A, MCM5, MCM7, MCRIP1, MCTP1, MDK, MICAL1, MMP14, MMP15, MPZ, MRFAP1, MRFAP1L1, MRPL18, MSANTD4, MSL3, MTUS1, MYO6, NAP1L3, NAP1L5, NEDD1, NEFL, NEFM, NES, NET1, NEUROD1, NEUROD4, NGFR, NHLH1, NHLRC2, NICOL1, NISCH, NKAIN4, NLE1, NME1, NME2, NPFFR2, NPIPB5, NPM2, NR5A2, NR6A1, NRN1, NRP1, NRP2, NRXN2, NUBP2, NUCLEOLIN, OAZ2, ODC1, PABPN1, PAGR1, PANK3, PAPSS1, PARP1, PAX3, PCBP4, PCDHB3, PCF11, PCSK1N, PDIA6, PDZD8, PELI1, PFN1, PFN2, PHC3, PHF14, PHF3, PHGDH, PINK1, PKP4, PLAT, PLCXD2, PLEKHO1, PLK2, POLR2M, POLR3GL, POU4F1, PPIAL4A, PPP1R14B, PRDX4, PREP, PRKAR2A, PRKCSH, PRKG1, PRNP, PRPF8, PRPH, PRSS12, PSD, PSMD14, PTGES3L, PTPRF, PTX3, QPRT, RAB2A, RAB6C, RAN, RANBP1, RCOR2, REEP1, RET, RFK, RGS10, RGS11, RHOA, RNF152, RNF175, ROBO2, RPL12, RPL17, RPL18, RPL22, RPL26, RPL3, RPL38, RPLP2, RPS16, RPS27, RPS29, RPS3, RPS6, RPS8, RRP7A, RUMY3, S100A6, SAFB, SAMD1, SAT1, SCN9A, SEMA4D, SEMA6B, SEMA6D, SEPTIN9, SERBP1, SERF2, SERPINE2, SERPINH1, SET, SHANK2, SHC2, SLC1A4, SLC35H1, SLC3A2, SLC6A15, SNCG, SNN, SNRNP70, SNX17, SOX4, SPHK1, SPTAN1, SPTBN2, SRSF1, SRSF2, SRSF3, SRSF4, SRSF5, SRSF9, SSB, SST, ST8SIA1, STARD3, STMN1, STMN3, SUGT1, SULF2, SUMF2, SUMO2, SV2C, SVIL, SVIP, SYP, SYT1, TAF15, TAFA2, TAGLN3, TAPBP, TARDBP, TCF15, TEAD3, TFAP2A, TGFBR1, TLX2, TM9SF2, TMED8, TMEM126A, TMEM167A, TMEM169, TMEM233, TMSB4X, TNC, TNFRSF12A, TNFRSF19, TP53I3, TPM2, TPM3, TPM4, TPT1, TRA2A, TRIM13, TRIM36, TRIR, TRMT112, TSG101, TST, TUBA1A, TUBB2B, TXNL4B, TYMS, U2AF1, UBE2G2, UBTD2, UBTF, UBXN1, UQCC1, UQCRH, USP11, USP14, USP24, UTS2, VAV2, VCP, VDAC3, VEGFB, VGF, VIM, VMA22, WDR1, WDR43, WDR59, XRCC5, YKT6, YLPM1, YWHAZ, ZC3H4, ZDHHC4, ZNF124, ZNF207, ZNF397, ZNF74, ZNHIT3, ZSWIM4

Column: szac031_suppl_supplementary_material_2.xlsx-DEGs_DoD42vs1-Probe_ID
Caption: (Darmstadt, Germany). All antibodies and PCR primers used are compiled in dedicated tables in **Supplementary Material**  Click here for additional data file
Genes (1106): AARS1, AASS, ABCC5, ABCD3, ABI1, ABLIM2, ACAP3, ACE, ACHE, ACOT1, ACTB, ACTG1, ACTR3, ADAP1, ADCY3, ADH5, ADO, ADORA1, AFDN, AFF4, AFMID, AGO1, AGPAT3, AGPAT5, AIDA, AJM1, AK6, AKAP1, AKAP12, AKAP17A, ALDH16A1, ALDOA, ALG10, ALKBH5, ALYREF, AMD1, ANGPT1, ANKMY2, ANKRD11, ANKRD34A, ANP32A, ANP32B, ANP32E, ANTXR2, ANXA2, AP3S2, AP5M1, APC2, APLP1, ARF3, ARG2, ARHGAP11A, ARHGAP11B, ARHGAP35, ARHGAP5, ARHGDIG, ARHGEF3, ARHGEF7, ARID5B, ARMC1, ARMCX1, ARMCX4, ARRB1, ARSD, ASPHD1, ASXL1, ATG16L2, ATL1, ATMIN, ATN1, ATOH7, ATP5F1A, ATP5F1B, ATP5F1E, ATP5IF1, ATP5MG, ATP5PD, ATP6V1B2, ATP6V1G1, ATXN10, B3GALNT1, B4GALNT1, BAIAP2L1, BASP1, BAX, BAZ2A, BCAR1, BCL11A, BCL2, BCL6, BCLAF1, BDP1, BHLHE41, BICDL1, BLZF1, BMP1, BRAT1, BRD4, BRF1, BRINP1, BRK1, BRMS1, BRMS1L, BSCL2, BSG, BSN, BTG2, BTN2A2, C11orf24, C15orf40, C1QL4, C1QTNF4, C1QTNF8, C1orf21, C20orf96, CA10, CA5B, CACNB1, CACNG7, CADPS2, CALD1, CALM3, CALR, CAMK2B, CAMK2N2, CAMKV, CANT1, CAPZA1, CAPZA2, CASD1, CATSPER1, CATSPERB, CBLN2, CBX2, CBX5, CCDC102B, CCDC124, CCDC177, CCDC184, CCDC51, CCDC7, CCDC81, CCDC88B, CCKBR, CCND2, CCNDBP1, CCNT1, CCP110, CD276, CD63, CDC27, CDC42, CDK18, CDK4, CDK5, CDK5R1, CDK5R2, CDK5RAP3, CDK7, CDKN1B, CDO1, CEACAM21, CEBPG, CECR2, CELSR2, CEND1, CENPW, CERS1, CETN3, CFD, CFL2, CHCHD1, CHCHD5, CHD5, CHD7, CHFR, CHGA, CHKB, CHML, CHMP4A, CHP1, CHRNA3, CHRNB4, CHST8, CHSY1, CIPC, CISD1, CKAP4, CKMT1B, CLDN18, CLDND1, CLEC2L, CLEC4G, CLMP, CLN8, CLSTN3, CMAS, CNBP, CNNM2, CNPY1, CNR1, CNTNAP5, COA3, COIL, COL17A1, COL1A2, COL2A1, COL9A1, COQ4, COTL1, CPEB4, CPLX1, CPOX, CRABP2, CRACD, CRTAC1, CSDE1, CSE1L, CSRNP3, CTBP1, CTNNBL1, CTNND2, CTSS, CTXN1, CUEDC2, CUL3, CUL4B, CYRIA, CYTH2, DACT3, DBF4B, DBN1, DCBLD2, DCTN6, DCX, DDC, DDIT3, DEDD2, DENND3, DEPDC1, DEXI, DGKI, DHRS2, DIRAS2, DKK3, DLX5, DMPK, DMTN, DNAAF5, DNAH9, DNAJB4, DNAJB5, DNAJC10, DNAJC18, DNER, DNHD1, DNTTIP1, DNTTIP2, DOCK1, DOK4, DPYSL3, DRC4, DRD2, DRG2, DSPP, DSTN, DTD2, DUSP6, EBF3, EDC4, EDRF1, EEF1A2, EEF1B2, EEF1D, EEF2, EFCAB5, EHD3, EHF, EIF2S3B, EIF3C, EIF3E, EIF3G, EIF3H, EIF3L, EIF4G2, EIF4H, EIF5A, ELAVL3, ELOA, ELOC, ELOVL4, EML2, ENTREP1, ENTREP2, ENY2, EPCIP, EPHA10, EPHA8, EPPIN, EPS15, ERBB2, ERCC6, ERF, ETF1, ETV4, ETV6, EWSR1, EXOC2, EXOSC2, EXTL3, EZH2, F2RL2, FADS1, FAM177A1, FAM193B, FARSB, FBXL13, FBXL16, FBXO2, FBXO44, FBXW7, FCHSD1, FCHSD2, FDPS, FERRY3, FEZ1, FHIP2B, FIGNL2, FKBP8, FLNA, FLNB, FLNC, FMN1, FN1, FN3K, FNDC10, FNDC5, FOXD4L3, FOXD4L5, FOXP4, FRMPD4, FSCN1, FSTL1, FUS, FUT1, FXYD7, FYN, G6PD, GADD45G, GALNT15, GALNT16, GALNT9, GALR3, GAREM2, GARIN5A, GDI2, GFOD1, GLP1R, GLRA1, GMEB1, GNB1, GNG2, GOLGA3, GOLGA6L6, GOLIM4, GOT1, GPC2, GPM6B, GPR61, GPR83, GPRIN2, GRIA1, GRIK1, GRIPAP1, GRM2, GSDMB, GSE1, GSK3B, GSTM2, GSTM3, GSTP1, GTF2A2, GTF2E2, GTPBP4, GTPBP6, GYG1, H1-4, H1-5, H2AC19, H2AC7, H3C4, H4C15, H4C6, H4C8, H4C9, HABP4, HCN1, HDAC2, HDAC5, HDGF, HDIP1, HECA, HECW1, HEY1, HMGN1, HNRNPA1, HNRNPA1L2, HNRNPAB, HNRNPH1, HNRNPH2, HNRNPH3, HNRNPM, HNRNPUL1, HOMER3, HOXA5, HP1BP3, HS3ST5, HSP90AB1, HSP90B1, HTATSF1, HTR2A, HTR6, HUNK, HYOU1, HYPK, ICA1, IDUA, IFNA6, IGDCC3, IGFBP2, IGIP, IK, INKA2, INPPL1, INSC, INSM1, INSYN1, IPO8, IQSEC3, IRX2, ISCU, IST1, ITGA3, ITGA7, ITM2B, ITPRIPL1, JAKMIP3, JMJD6, JPH4, JPT2, JSRP1, KATNBL1, KAZN, KCNC4, KCNJ2, KCNRG, KCTD11, KDM5A, KDM5B, KDM5C, KIF25, KIF26B, KIF5C, KIRREL3, KLF14, KLHDC3, KLHL14, KLHL23, KMT2B, KMT5C, KPNA1, KPNA4, KPNB1, KRT18, KRTAP10-6, KRTAP3-2, KRTAP4-12, KRTAP5-8, KRTAP7-1, L2HGDH, LACTB, LAMA5, LAMB2, LAMP1, LAPTM4B, LARGE1, LBX1, LCMT1, LGI3, LHFPL4, LHFPL6, LIMD2, LIN28A, LIN28B, LIPE, LMNB1, LMTK3, LONRF2, LOXL3, LRATD1, LRMDA, LRP1, LRRC63, LRRC73, LRRN3, LTBP1, LUC7L2, LY6E, LY6H, LYAR, LYRM4, LYSMD4, MAB21L2, MACROH2A1, MAEA, MAF, MAFF, MAGED1, MAGEL2, MAGI1, MAGOH, MAP2K4, MAP4K4, MAP7, MAPK1, MAPK11, MAPK8, MAPK8IP2, MAPRE1, MAPT, MARCHF4, MARCHF5, MARCKSL1, MAST4, MAT2A, MCF2L, MCL1, MCM7, MCRIP1, MCRS1, MCTP1, MDGA1, MDK, MFN2, MGAT4C, MGAT5, MGST3, MIEN1, MINDY3, MISO1, MLLT3, MMP14, MMUT, MOAP1, MOGS, MPC2, MPHOSPH6, MPST, MPZ, MRFAP1L1, MRM1, MRNIP, MRPL18, MRPL39, MRPS5, MSH3, MSL3, MTERF2, MTF1, MTG2, MTMR10, MTRFR, MTUS1, MTUS2, MYNN, MYO9A, N4BP3, NAA20, NAA80, NADK2, NAP1L3, NAP1L5, NAPG, NBEAL2, NCAM2, NCAPG, NCBP2, NECAB2, NEDD1, NEFL, NELL1, NES, NET1, NEUROD4, NEUROG1, NFE2L1, NFIL3, NHLH1, NIBAN2, NICOL1, NISCH, NKAIN3, NKAIN4, NLE1, NLGN3, NME1, NOL3, NOL7, NOP58, NPEPPS, NPFFR2, NPIPA2, NPIPB3, NPIPB8, NPM2, NPTXR, NR5A2, NR6A1, NRARP, NRG2, NRN1, NRP2, NRXN1, NRXN2, NSUN6, NUBP2, NUCLEOLIN, NUDT10, NUDT11, NUDT15, NUDT19, NUP42, NUP54, NUS1, NUSAP1, NWD2, OAZ2, OBSL1, ODC1, OLFM2, OPRL1, OPTN, OR2A14, OR2L5, OR6S1, ORM1, OSBP2, PABPC1, PABPC4, PABPC4L, PABPN1, PAIP1, PAM, PAX3, PCBP1, PCBP4, PCDH1, PCDH15, PCDHB3, PCF11, PCIF1, PCNX4, PCSK1N, PDCD5, PDE4D, PDE6G, PDIK1L, PDZD4, PDZD8, PEAK1, PELI1, PFAS, PFN2, PGRMC2, PGS1, PHC3, PHF14, PHF21B, PHF3, PHF8, PHRF1, PIANP, PIEZO2, PINK1, PITPNM1, PJA2, PKDCC, PKM, PKP4, PLA2G3, PLCXD2, PLEKHA5, PLEKHA6, PLEKHB2, PLK2, PLP1, PLXNA4, PLXNC1, PNKD, PNMA8A, POFUT4, POLR2A, POLR2M, POLR3B, POMGNT2, POTED, POTEE, POTEJ, POU3F1, POU4F1, PPFIA2, PPME1, PPOX, PPP1R13B, PPP1R14B, PPP1R15A, PPP1R9B, PPP2CA, PPP2R1A, PPP2R1B, PPP2R2B, PPP6R1, PRDM5, PRDX4, PREX1, PRIM2, PRKACA, PRKAR1B, PRKAR2A, PRKCSH, PRNP, PRPF8, PRPH, PRR29, PRRG3, PRRT2, PRSS12, PRTG, PSD, PSD2, PSIP1, PSMD14, PSME3IP1, PTDSS1, PTGES3L, PTP4A1, PTPN1, PTPN5, PTPRN2, PUM2, PWP1, PYCR1, RAB2A, RAB37, RAB3D, RAB3IL1, RAB40B, RAB40C, RAB6C, RAN, RANBP1, RANBP17, RBM17, RBM27, RBM39, RBM42, RBPMS2, RCN3, RCOR2, REEP1, REEP6, RELA, RET, RETSAT, RFPL1, RFWD3, RGS10, RGS11, RGS9, RHEBL1, RHOQ, RHOU, RIMS4, RNASEH2A, RND3, RNF146, RNF151, RNF152, RNF175, RNF19B, RNF43, ROBO2, ROCK1, RPA1, RPF2, RPH3A, RPL17, RPL18, RPL18A, RPL21, RPL26, RPL3, RPL30, RPL38, RPL4, RPLP2, RPS11, RPS16, RPS19BP1, RPS2, RPS25, RPS27, RPS27L, RPS29, RPS3, RPS5, RSPH3, RTN4RL2, RUFY2, RUNDC3B, S100A11, S100A14, S100A6, SACK1B, SACM1L, SAMD1, SAMD10, SAMD4B, SAR1B, SARNP, SART3, SCAF11, SCD5, SCML4, SCN2A, SCN9A, SCRN1, SCYL2, SDK1, SDR39U1, SECISBP2L, SELENOT, SEMA3D, SEMA4D, SEMA4G, SEMA6B, SENP8, SEPTIN6, SEPTIN7, SEPTIN9, SERBP1, SERF2, SERPINH1, SET, SETBP1, SFRP1, SFXN3, SHANK2, SHISA3, SIGLEC15, SIRT2, SIRT6, SKI, SLAMF1, SLC10A7, SLC1A4, SLC22A15, SLC25A13, SLC26A11, SLC2A11, SLC30A6, SLC35B2, SLC35F1, SLC35F4, SLC35H1, SLC38A7, SLC3A2, SLC60A1, SLC66A3, SLC6A15, SLC9A9, SLCO2A1, SLFNL1, SMARCC2, SMARCD3, SMYD5, SNAP25, SNRNP35, SNRNP70, SNX10, SNX17, SOCS5, SON, SPAG5, SPANXD, SPARC, SPATA31A3, SPC24, SPCS3, SPDYE5, SPHK1, SPOCK3, SPRING1, SPRY2, SPTAN1, SPTB, SPTBN1, SPTBN2, SPZ1, SRA1, SRD5A1, SRSF1, SRSF3, SRSF5, SSB, SSBP2, SSBP4, SSR2, SST, SSU72L1, ST8SIA1, STAM, STAMBPL1, STARD3, STAU2, STK25, STK32A, STMN2, STRN4, STX16, STX1B, SULF1, SULF2, SUMF2, SUMO3, SUPT6H, SUSD1, SUSD4, SUV39H2, SV2C, SVIL, SYAP1, SYNE1, SYP, SYT1, SYT5, TAF11L4, TAF6L, TAFA2, TAPBP, TARDBP, TBC1D19, TCEAL9, TCOF1, TCP1, TEAD1, TEAD3, TECPR2, TEN1, TET3, TFAP2A, TGFBR2, TGIF2, THNSL2, TIGAR, TIMCC, TIMM10, TIMM13, TIMM23, TM9SF2, TMC7, TMCC1, TMED8, TMEM120B, TMEM126A, TMEM132B, TMEM132D, TMEM163, TMEM17, TMEM229A, TMEM229B, TMEM233, TMEM240, TMEM242, TMEM65, TMEM70, TMEM81, TMEM98, TMOD2, TMSB4X, TMTC4, TNFRSF10B, TNFRSF19, TNFSF12, TNK2, TNNC2, TNNT3, TOB1, TP53AIP1, TP53BP2, TP53I3, TP53TG3C, TPM1, TPM3, TPM4, TPT1, TRA2A, TRAF4, TRAPPC1, TRAPPC6A, TRHDE, TRIM13, TRIM25, TRIM36, TRIM62, TRIM67, TRIM71, TRIT1, TSC22D2, TSC22D3, TSEN34, TST, TTC9B, TTLL4, TUBB2B, TUBB3, TUSC2, TVP23C-CDRT4, TXNL4B, TYMS, U2AF1, UBE2L5, UBE2L6, UBE2QL1, UBE2R2, UBQLN1, UBR4, UBTF, UBXN1, UGT1A1, ULK3, UPF3A, UPK1B, UQCC1, UQCRFS1, UQCRH, UQCRHL, URGCP-MRPS24, USF2, USP11, USP17L30, USP24, USP32, UTP11, UTS2, UTS2B, VCP, VEGFB, VMA22, VPS41, VWA5A, WASF3, WDR1, WDR3, WDR59, WFDC13, WIPF3, WNT9A, WRAP53, XK, XKR4, YDJC, YJU2, YKT6, YLPM1, ZBTB10, ZBTB20, ZBTB4, ZBTB7B, ZC3H18, ZC3H4, ZDHHC11, ZDHHC4, ZEB2, ZFR2, ZGPAT, ZKSCAN1, ZMYM2, ZNF205, ZNF219, ZNF248, ZNF354A, ZNF365, ZNF423, ZNF467, ZNF534, ZNF566, ZNF598, ZNF616, ZNF695, ZNF74, ZNF787, ZNF860, ZNG1B, ZNHIT3, ZXDB

Column: szac031_suppl_supplementary_material_2.xlsx-DEGs_and_respective_oGOs-DEGs_DoD42vs1
Caption: (Darmstadt, Germany). All antibodies and PCR primers used are compiled in dedicated tables in **Supplementary Material**  Click here for additional data file
Genes (283): ABI1, ACE, ACHE, ACTR3, ADCY3, ADORA1, AJM1, AKAP12, ALDOA, ALG10, ANGPT1, AP3S2, APC2, APLP1, ARMC1, ARRB1, ASXL1, ATMIN, ATN1, ATP5IF1, ATP5MG, ATP5PD, ATP6V1B2, B3GALNT1, BAIAP2L1, BCL2, BCL6, BICDL1, BRINP1, BSN, CACNB1, CACNG7, CADPS2, CALM3, CAMK2B, CANT1, CAPZA1, CBLN2, CCDC51, CCND2, CCP110, CDC27, CDC42, CDK5, CDK5R1, CDK5R2, CEND1, CFD, CFL2, CHGA, CHST8, CKAP4, CLDN18, CLN8, CLSTN3, CNNM2, CNR1, COL17A1, CPEB4, CTNND2, CTSS, CUL3, CUL4B, DCX, DGKI, DKK3, DLX5, DMTN, DNAJC10, DNAJC18, DNER, DOK4, DPYSL3, DRC4, DSTN, DUSP6, EEF1A2, ELOC, EPHA10, EPHA8, EPS15, ERCC6, EXOC2, EXTL3, FBXL13, FBXL16, FBXO2, FBXO44, FBXW7, FCHSD1, FCHSD2, FEZ1, FMN1, FRMPD4, FUT1, FXYD7, FYN, GALNT15, GALNT9, GDI2, GLP1R, GLRA1, GNB1, GNG2, GOT1, GRIA1, GRIK1, GSK3B, GSTM2, GYG1, HCN1, HDAC5, HECW1, HS3ST5, HSP90AB1, HTR2A, HTR6, HYOU1, ICA1, IDUA, IST1, ITGA3, ITM2B, JPH4, JSRP1, KATNBL1, KCNC4, KCNJ2, KCNRG, KIF25, KIF26B, KIF5C, KIRREL3, KPNA1, LAMP1, LARGE1, LGI3, LHFPL4, LRRN3, LY6E, LY6H, MAEA, MAGED1, MAGEL2, MAPK1, MAPK11, MAPK8, MAPK8IP2, MAPRE1, MAPT, MCTP1, MGAT4C, MOAP1, MPC2, MRNIP, MTG2, MYO9A, NAA80, NBEAL2, NCAM2, NECAB2, NEFL, NELL1, NISCH, NLGN3, NOL3, NPEPPS, NPM2, NPTXR, NRXN1, NRXN2, NSG2, NUS1, OAZ2, OBSL1, ODC1, OPRL1, PAM, PCDHB3, PDE4D, PDZD8, PEAK1, PELI1, PIEZO2, PINK1, PJA2, PLA2G3, PLK2, PLXNA4, PLXNC1, POFUT4, POLR2M, POMGNT2, PPFIA2, PPP1R13B, PPP2CA, PPP2R1A, PRKACA, PRKAR1B, PRKAR2A, PRKCSH, PRNP, PRRT2, PRSS12, PTPN1, PTPRN2, PYCR1, RAB37, RAB3D, RAB3IL1, RAN, RET, RGS9, RHOQ, RIMS4, RNF146, RNF175, RNF19B, RNF43, RPH3A, RUFY2, SAR1B, SCN2A, SCN9A, SCRN1, SCYL2, SELENOT, SEMA4D, SEMA4G, SFXN3, SHANK2, SIRT2, SLC1A4, SLC30A6, SLC35H1, SLC38A7, SLC6A15, SLC9A9, SNAP25, SNRNP70, SNX17, SOCS5, SPOCK3, SPRY2, SPTAN1, SPTB, SPTBN1, SRD5A1, ST8SIA1, STARD3, STX1B, SULF1, SUMO3, SV2C, SYAP1, SYP, SYT1, SYT5, TAFA2, TET3, TMEM163, TMOD2, TNFSF12, TNK2, TPM1, TRAPPC1, TRIM13, TRIM67, TUBB3, TUSC2, UBE2L5, USP11, USP17L30, USP24, USP32, UTS2, UTS2B, VEGFB, VMA22, VPS41, WASF3, YKT6, ZNF365
